Paper: PMC6546693
Source: Rummagene, which extracts columns of genes from supplementary tables. Genes are given as human symbols even where the study used another organism, and not in the table's order.

Column: 41541_2019_117_MOESM1_ESM.docx-4-Marker
Caption: and C, respectively, as compared with 0% in the placebo group. The level of anti-**3**  Supplementary File 1
Genes (7): CD38, PTPRC, CCR7, CD4, CD8A, CD27, IL2
